Paper: PMC11271406
Source: Rummagene, which extracts columns of genes from supplementary tables. Genes are given as human symbols even where the study used another organism, and not in the table's order.

Column: 41591_2024_2999_MOESM3_ESM.xlsx-SD11-Unnamed_0
Genes (1236): MED15 MVP SENP3 THBS1 IFIT3 FAM90A20 HK2 TOM1 ZMIZ2 APLP2 GNB1 EML4 CIC GADD45B TBC1D10C PLBD1 SUPT5H NFE2L2 PDE4B STAC DOCK11 SEC14L1 ABCA7 PAG1 PLA2G15 CARD9 MLPH NFIL3 SNRNP70 TRIM8 SMAP2 SUN3 ITSN2 NCF1 MYO1G ADCY3 STAT3 MFSD12 MAP3K11 AP5B1 SEC16A CROCC TIMP2 ADAR NFE2L1 CNN2 MAN2B1 VSIR ATG2A CNPY3 RELT ITGB2 OR51I1 PNRC1 IL18RAP AQP9 TNFSF12 OS9 SETD1B BHLHE41 ALAS1 ARHGEF2 SPP1 R3HDM4 GCH1 PILRA FMNL2 PHLDA3 IVNS1ABP SRRM2 GLIPR2 FAM90A26 SART1 STK17B SAMD9L SIRPB1 FGD3 HGS TM4SF1 INHBA EWSR1 NIBAN1 FKBP8 TRPC4AP ADAM8 IFI6 TGFB1 MAN1A1 HEXB SPRR3 PLXDC2 NINJ1 MYD88 MOB3B FCGBP SIRPA FURIN STAT2 EXOC3 MLN FCGR3B GNPTG SON BICD2 RNF181 TMEM140 DOK3 ZNF592 LILRB1 USP25 CCDC73 PRB4 SF3B1 NADK ANP32B NAPSA PIEZO1 TMEM185B IKZF1 ICAM1 LILRB3 NCF2 RALB RAB24 CLASRP MCEMP1 PACSIN2 ADAMTSL4 CD81 MSRB1 ENG SIRT7 CLEC4E NBN COTL1 TANK BRD4 CASP4 LUC7L3 PLXNC1 RNF149 FGR AKAP17A MSR1 JUN CIMAP1B CALCOCO1 MYMK HNRNPU LAMTOR1 ROCK1 PRPF38B GPR65 TEX11 MTPN GNAQ MMP7 LRRC75A TNFAIP2 DUSP1 C1QB ATXN2L OR52I1 JAK3 LRRC72 SH3BP2 TP53TG3 VMO1 OSM PKN2 ZNF316 NLRP1 GAB3 LAIR1 FLNA LRP10 MIDEAS PPP1R18 HNRNPH1 DST PLS3 ATN1 MUC5B ADGRE1 PLSCR1 LTA4H SUPT6H RBP4 TAGAP APBB1IP TLN1 CSF2RB KMT2D PFKL PRPF6 DGLUCY GNS NIN PLXNB2 S100A9 PPIF RBM25 SPO11 NFKB2 HAPSTR1 LAPTM5 CSNK1E MYO6 SLC7A8 LAMTOR4 APOBEC3A NPIPB9 CXXC1 GSDMD CHMP1B GPD1 CCR1 UNC13D PPP6R1 UVSSA SERPINA1 AKT1 SCD CALHM4 DEF6 ABHD15 STX10 NAIP USE1 SGSH DNAJC5 LTB SLC38A10 CIITA EHBP1L1 PPP1R9B SP100 SH3BP5 PARVG IER3 MSN VSIG4 NPNT IQGAP1 GGA2 ALOX5AP ATP6AP1 AHNAK RGCC WSB1 MBD3L3 CD4 TFRC TRIR SRSF4 PARP4 GK HSPA1B STX4 SH2B3 SLA TRIM44 CD37 NCLN SLC34A2 DMXL2 WNK1 UTY ANPEP PFKFB3 SLC27A3 TYK2 IL4R CTSD ZFP36L2 OSCAR MARCKS FAM89A KCNAB2 LRRC37A2 PHRF1 MEFV DDX60L FOS BTG2 CLCN7 PLEK UBALD2 NFKBIZ FLOT1 CYP27A1 OGA SOX8 PRRC2C TNFSF13 PTAFR PNN FFAR4 ARRB2 CDC42EP3 EDEM2 TRIM14 SLC43A2 FAM90A24 IL13 RNASE1 ARHGAP45 COL3A1 ANKRD13D LONRF3 FLOT2 ACSL1 PCBP1 EFNB1 TUBA1B PPARG CDK5RAP3 MID1IP1 RRBP1 CXCR1 ATF4 USP4 NAPRT TLR8 WDR1 ALOX5 SMIM10 ACP5 ADGRE5 ACIN1 ARHGAP9 SORL1 IL1B MAP3K8 DEGS1 DOK2 MYO9B CLDN7 PGS1 USP9Y TIMP3 LMF2 MCOLN1 ARID4B ECE1 TRIM56 GBP2 RILP DNM2 FAM193B LRRK2 CEACAM6 MAST3 UNC93B1 IQSEC1 IRF8 RHBDF2 FMNL1 ST6GALNAC6 KAT5 ARHGEF10L HEXIM1 SPINT1 CELF1 PROK2 LMNB1 RING1 JMJD1C DYNC1H1 ABCG1 RHOB GC TMEM74B SPINK9 PPP2R5A CCDC88B PPM1M BHLHE40 GLUL PABPN1 PPP1R12C PTPN1 SELPLG PNPLA2 CD5L SORBS3 SRSF5 BCL2A1 NBEAL2 SFTPA2 ZC3H11A BSG IRF2BP2 PLCB3 AMFR PLD3 NXF1 RUNX1 TYMP NUPR1 MAP7D1 CPEB4 AXL LGALS3BP BCL3 MAN2A2 ARHGAP4 MLKL PTTG1IP GPCPD1 TRIM28 OTUD1 SERPINB1 ELF4 TLR2 SLC25A37 MGAT1 RIN3 HIVEP2 SGSM3 JUND SMARCA2 NFKBIE UBE2R2 TNFAIP6 ZBED1 TBC1D9B APOL6 CFD LPXN SMCR8 ESYT1 TRIM38 ZDHHC18 CMTM6 NRDC ZFAND5 CXCL8 UBE2M MBNL1 CARD16 C1QA PRKCD ARPC3 CEBPB ISG20 FES MGAT3 IL2RG OR8J3 PLEKHO2 USP17L10 PDCD4 VPS9D1 RTN3 NOP53 TCF7L2 GCA VASH1 CD55 RASSF4 DENND3 GNB2 PELI1 NUCB1 B3GNT7 CD52 STK10 INS CAPS SLTM THEMIS2 H1-4 LCN2 ACOT2 MAFF SIGLEC14 SAT1 MNDA CTRB2 TMEM259 FLII LAT2 OR10C1 IRF9 CCNL1 FAM156B RCN3 LITAF RBCK1 IL6R NT5C MYADM EIF3C OGFR MKNK1 ARHGAP27 IL17RA CST7 CD36 RIPK1 SLC16A3 NPIPB5 LPAR2 BCL6 STK4 NDUFS7 RASSF2 CIRBP GRK6 FCGR2A LCP1 OR5H15 PCED1B TNFAIP3 SEPTIN11 IMPDH1 DYSF GBP5 CCL4 SVIL G0S2 TPP1 LRP1 THBD UBXN11 GTPBP2 TPM2 NFKBID PFN1 HSPA6 CD274 ZNF394 APOL1 CDCP1 PIM3 CLK1 BRD2 MAN2C1 ARRDC1 TAGLN NAMPT NPIPB3 MYO1F MLLT6 EXOSC4 S100A4 CPSF1 CD44 STXBP2 CDC42SE1 IL9 NFE2 SUN2 GAA DEFA1 COL1A1 ARHGAP25 HBA1 RALGDS PLEKHM2 ARHGDIB TMEM150B WDR81 EP300 ARHGEF1 RHOT2 PAF1 CXCR4 KCNJ2 ITGAX MROH1 GTPBP1 DYNLT4 SHKBP1 SYNGR2 FPR2 TNNI2 DIAPH1 GGA1 DENND5A APOBR FCGR1A ZBTB7A SLC2A3 PSME1 GNAI2 PCNX3 CCL3 BAZ2A IFIT2 FOSL2 TLE3 IFFO1 RNASE8 FAM50A USF1 IFT54 ETS2 ACADVL PTMS DDX5 PLXND1 GATD3 RAC2 BCAP31 TREM1 STAT1 ERICH3 ATP2B1 NUCLEOLIN ACTN1 SRSF11 C11orf71 ZC3H12A CTDNEP1 SMAD7 PTK2B MTDH SLC26A5 ZNF589 PPP1R15B LYZ TBC1D3B CD82 ARID1A AMIGO2 SAMSN1 CSNK1G2 TP53I13 PICALM LRRC25 PNISR MX1 HCAR2 DDIT3 TNFRSF1B CD300LF PLAUR PABPC1 ARHGAP31 REC8 GRN EEF2 ARSA C5AR1 LST1 LIMK2 ERICH1 KRT13 B2M LFNG CFLAR MX2 EML3 CCL13 PTGS2 RABGGTA ADAM7 SOCS3 ABHD5 N4BP1 KLF4 VSIG1 TCIRG1 SCPEP1 GRAMD1A IRAK1 PIK3IP1 TTC7A KDM5C ZMIZ1 TLR1 VAV1 H3-3B TAP1 PNPLA6 TRIM25 DBNL CD83 SLC3A2 PFDN1 SERPING1 ARHGAP30 CSRNP1 IL1RN ARL14 TRMT2A TMC6 HSPA1A AQP12B REX1BD STX11 LYN SRRT CTSA SFTPB KLF2 ARRB1 ALDH2 TKT MAP2K1 LENG8 FIG4 HES4 FOSB PIM1 XPO6 VNN2 CCL2 ZFP36L1 PRMT2IP FGD2 TFF1 IFITM10 EVI2B SKI PCNX1 APOL2 HK3 TXNIP SPRR2A HMG20B ZBED6 IFITM2 SNX18 AGR3 SPIDR HCAR3 PYCR2 DENND4B MRGPRE MS4A14 MBOAT7 ITPK1 PHACTR1 HCLS1 KLF6 VMP1 ZMYND15 BOD1L1 PRRC2A SH3TC1 NUDT3 GLDN WAS ACTG1 HBA2 IKBKG NFKBIA METRNL KCNJ15 FLRT3 TNFRSF1A PTPN18 GSTK1 TNFRSF14 DUSP2 UBXN1 RGS19 SIDT2 PLCB2 CAT SAFB RNF144B PRKCSH GBP4 ETV6 CHSY1 B4GALT5 S100A8 TRIO DDRGK1 JAML ZNFX1 FMO2 WDFY3 SEPTIN9 CYTH4 H2BC12L KITLG TUBB4B SQSTM1 BTN2A1 ARHGAP15 TCIM VHL ZYX RSRP1 BEST1 APOE CWC25 PDLIM7 KCNA10 PPP6R2 SFPQ GDF3 MBD2 PLEC GSAP IRAK2 SELL OSBPL11 GRIPAP1 SLCO2B1 RSAD2 BAZ1A AP3D1 ARRDC2 RNF40 IL10RB NLRC4 RASAL2 GDI1 SSH2 ADAM17 GGA3 ZRSR2 DOCK8 PYGL NUTM2E SLC45A4 TNFRSF10C CD14 IRF1 CDY1B CR1 JUNB NRBP2 NOTCH2 TAPBP SYK ITGAL RREB1 QKI S1PR4 TYROBP RIPOR2 CTSS CORO1A CAB39 H2AC20 MPHOSPH8 SLC75A1 ITPRIP GBP1 YY1 PTPRC YPEL3 ECM1 RETN LY6E EFHC2 SRGN ZNF276 RPE65 COLGALT1 ZEB2 PPP1R10 AKIRIN2 ZBP1 IGSF6 ARID5A C16orf54 DGKQ LRG1 GPSM3 CD300A CTSC PPP1R15A LRCH4 HSH2D SLC12A9 SOWAHD FFAR2 STING1 PIGR AKAP8L KDM2A MPND TBC1D3H ZFYVE26 KSR1 SCARF1 CASP1 BIN2 DPEP2 PLPP4 STAT5B IFNGR2 CYBB SNX20 PTPN6 LILRA5 ISG15 CROCC2 MSL1 PGGHG CDC42BPB PDK4 RASSF3 CTDSP1 FABP4 TCF25 DOK1 CEP295NL TNS3 SASH3 TRIB1 PIK3AP1 TRIM22 CLEC7A CYTH1 KCNE1 CFAP157 LILRB2 SPAG9 PREX1 PEX14 EIF3A ZNF217 SECTM1 GYPC FBP1 SAFB2 TET3 POR TGM2 RBM39 PNMA6A SGPP1 MYH9 CCDC68 CELA3A ZFP36 CBR3 FCAR CDC37 ZSWIM8 DNAJA1 DENND11 SF1 MOB3A TUT7 DUSP21 DDAH2 SERPINB9 DDX3Y GRK2 MBD3L4 SIPA1 MXD1 TMEM127 CTSE NOTCH1 SETX STAT6 HCK MKNK2 HECA SIGLEC9 PLXNA3 PTGER4 ANKRD11 IGF2R OASL PEG10 TLR4 DDX39B KIAA2013 KMT2C CXCL5 PECAM1 HBB SBNO2 SFTPC LILRA6 SFN RMDN3 ADPGK CNTRL BTG1 MAGEB5 MS4A7 ARHGDIA FBXL5 TANC2 NCKAP1L UBR4 GDF15 PARP14 TSC22D3 FCGRT IFIH1 SLC15A3 CCL3L1 EFHD2 BTBD19 SFTPA1 CAMKK2 GMIP ITGA5 GIGYF1 RBM47 LRPAP1 SIGLEC1 ACTN4 EMILIN2 AUP1 FGD5 FKBP15 AVPI1 TGFBR2 PRAM1 VPS28 BASP1 FNDC3B PLD2 PBX2 MUC4 MCM3AP POLR2A RNF166 FCGR3A RAB27B TUBGCP6 ATF6B UBA7 PGC DEFB106A IL1R2 C4BPA IFI30 SLC11A1 RAB11FIP1 RXRA RAPGEF1 LSP1 MICAL1 H4C15 GPR21 IRF7 PSAP DDX3X ITGB1BP2 MED12 EVL NABP1 ATP10A USP17L11 TMEM63A ZNF267 CXCL2 U2AF2 DDX17 HNRNPA2B1 FN1 NCOR2 ZC3H13 CREBBP RENBP ADGRF5 HELZ2 TGOLN2 LAMP1 NRIP1 LCP2 SAMHD1 SLC12A6 OCLN ARAP1 UBC ITPKB TRABD AMDHD2 S100A12 KDM5D OR1B1 FYB1 RESF1 DHX16 TNRC18 SUGP2 INPPL1 ABCC3 ITM2B EGR1 NFAM1 CCDC71L KLHL6 CHD2 RNF151 RILPL2 OR6Q1 SPI1 KDM6B RUBCN TNIP1 CXCL16 CYBC1 TMC8 SIK2 SIRPB2 ADM CD74 PI3 AOC3 WDFY4 RNF19B FCER1G CITED2 GPRC5A RGS2 RNASET2 GRINA ASGR1 PLK3 IFITM3 CXCR2 MIDN NCOR1 GPRIN3 NCF4 INF2 ITGAM TUBA1A C1QC FERMT3 STX16 SDF4 RHOG MAL2 GRB2 ACTB TRIM21 SLAMF7 CD177 SPN MYO15B DOCK2 AIF1 PWWP2B RNF213 SMCHD1 DDIT4 ARGLU1 IL10RA MCL1 ASB17 NKX2-1 STAT5A LRRFIP1 IER5 AKNA CDK9 BACH1 DZIP1L CSK APMAP EIF3CL KCNA3 MPRIP PSPC1 CSNK1D C3AR1 CYREN GBP3 PLA2G12B PIK3R5 QSOX1 LGALS9 FRAT2 TBC1D2 CSF3R CREBZF ARHGAP26 CD53 ADCY7 EGR3 XAF1 ABR SMARCC2 PARP10 RASGRP4 CST3 DPP7 CYBA EHD1 NLRC5 TNFSF13B MBD6 LPL NUMA1 HBEGF IRS2 DNMT3A CTSZ NLRP3 SLC6A6 CCRL2 RARA RASSF5 H3-3A H6PD AKAP13 ALPL PLAU ADGRE2 TRPV2 CCNL2 FPR1 SUSD6 RHBDD2 FAU AGPAT2 OLR1 OR4K5 OAS3 ABTB1 NME3 PARP12 ADGRG3 MARCO RBM6 C1orf162 ATG16L2 MINK1 VASP OR13C3 MMP25 SH2B2 DAPK1 RTN4 ATP13A1 SCGB3A1 HIPK2
